Gene lists read by software from the paper's tables and supplementary files (Rummagene). Names were converted to human gene symbols, whatever the organism studied; row order is not kept.

Genes (43): TNFSF14, PTPRC, NFAM1, REEP2, CD37, LILRB1, LGALS2, GZMK, LAIR1, ABCA3, SLAMF8, CD8B, ARHGAP9, CYBB, ZNF831, HVCN1, SEMA5B, RAB42, CXCL13, TRAF3IP3, C1QA, PRKCB, SASH3, TIGIT, UCP2, CXCL9, GNGT2, CD84, LAMP3, IKZF3, CXCR3, C2, C1QB, MS4A6A, CXCL10, IGSF9B, IRF8, RAPGEF3, SLC15A3, TLR4, WDFY4, C1QC, RTP4
Column: CAS-114-4459.nxml--Unnamed_1
Caption: In this study, we re‐analyzed our previous dataset (Case ID: 1–**3**)  Top 50 differentially expressed genes (DEGs) between the highly resistant and sensitive groupsGene symbolCXCL13CXCL9CXCL10LGALS2GZMKCD8BREEP2USP30‐AS1PRKCBlnc‐LRRC10‐1CYBBUCP2IRF8lnc‐AP000769.1–1RTP4WDFY4C1QBRAB42C2LINC00426ABCA3IKZF3SEMA5BLAIR1C1QCNFAM1TEX41MIR4697HGCD37LILRB1TNFSF14CD84ZNF831SLAMF8TLR4PTPRCSLC15A3TRAF3IP3TIGITRAPGEF3C1QAGNGT2ARHGAP9MS4A6ACXCR3SASH3HVCN1LAMP3

Genes (172): PRAM1, TRAF3IP3, INPP5D, AIF1, CXCL13, GNGT2, CD52, CHMP1A, TYROBP, UBA7, IL16, RNASE6, DOCK10, PVRIG, IL2RG, CD84, IGSF6, EIF3I, LILRB1, DOK2, CYP27A1, SND1, NDUFS5, S1PR4, ISYNA1, TLR7, MAPKAP1, CACNA2D4, SIGIRR, LAPTM5, PARVG, SEMA5B, IRF1, MPEG1, CD8B, SLC43A1, NCKAP1L, VAV1, PREX1, CSF1R, CD300LF, RAPGEF3, ACTB, RASGRP2, CCRL2, ITGA4, FGR, TSLIG1, IGFLR1, PTPRCAP, TNFRSF14, GPR34, STAB1, CXCL10, C1QA, DENND1C, DCANP1, CD1B, SP140, CYS1, WDFY4, CD96, PLCB3, SASH3, BIN2, HCST, APBB1IP, RAB42, BTK, TNFRSF1B, ARHGAP9, C1QB, TIPE2, IGSF9B, ITGAL, TRIB2, DGLUCY, TNFSF12, CD300A, PSMB9, LGALS2, RPL37, GZMK, CYFIP2, SIRPG, LAT2, TLR10, PRKCB, UBE2L6, MS4A6A, GBP1, KIF26A, ADA2, NLRC3, SLC15A3, TIGIT, CHDH, GJD3, PLCB2, PHF19, CYRIA, GPR84, STYXL1, NCF1, SLAMF8, ARMH1, FAM78A, CYBB, EBF3, CCR5, SUSD3, LRP11, CD27, REEP2, FGL2, NFAM1, HVCN1, C1orf162, CTSO, CMKLR1, SGO1, MYO1F, ZNF831, RTP4, RASSF2, TTC9C, CHRFAM7A, SIGLEC10, RCAN3, TTC24, MARCHF1, APOBR, PARP14, C2, UCP2, GIMAP1, TLR4, KLRC3, IL21R, RPL38, LPIN3, LAMP3, CD37, PTPRC, RUNX3, CIMIP2A, ABCA3, LAIR1, HAPLN3, FERMT3, LRRC25, VASH1, PTPN7, IRF8, CXCR3, ITGB2, TMEM176A, CXCL9, LST1, IFI30, C1QC, CD3D, PLCL2, APOBEC3G, RASAL3, CAPN2, VGLL4, ARHGAP4, SPI1, TNFSF14, GHRL, IKZF3
Column: CAS-114-4459-s003.xlsx-204_all_sample-Unnamed_1
Caption: genes, as DEGs between the sensitive and highly resistant groups (Figure 1A and Table **S1**)  Table S1  Click here for additional data file

Genes (8): COL1A1, MMP9, CA9, ISG15, MMP1, LAMC2, PTHLH, MMP11
Column: CAS-114-4459-s001.xlsx-HNSCで変動が大きな遺伝子_GEPIA2-Table_S2_Expression_levels_of_genes_upregulated_in_the_HNSCC_dataset
Caption: 23 between the non‐tumor, highly resistant and sensitive groups in our microarray data (Table **S2**)  Table S2  Click here for additional data file

Paper: PMC10637075
